Source: Rummagene, which extracts columns of genes from supplementary tables. Genes are given as human symbols even where the study used another organism, and not in the table's order.

Genes (8): CD19, CD27, CD38, CD81, NCAM1, PTPRC, SDC1, SLAMF7
Column: BJH-207-757-s004.xlsx-Sheet1-Supplementary_Table_1_Plasma_cell_panel_antibody_characteristics

Genes (7): CD19, CD200, CD38, CD5, MME, NCAM1, PTPRC
Column: BJH-207-757-s002.xlsx-Sheet1-Supplementary_Table_2_B_cell_panel_antibody_characteristics

Paper: PMC12436233
